Paper: PMC9854034
Gene lists read by software from the paper's tables and supplementary files (Rummagene). Names were converted to human gene symbols, whatever the organism studied; row order is not kept.

Column: 12967_2023_3889_MOESM1_ESM.docx-0-Protein
Caption: Aβ**1**  Additional file 1. Additional figures and table
Genes (7): SIRT1, SIRT2, SIRT3, SIRT4, SIRT5, SIRT6, SIRT7
